Paper: PMC5380911
Gene lists read by software from the paper's tables and supplementary files (Rummagene). Names were converted to human gene symbols, whatever the organism studied; row order is not kept.

Column: bcj201727x1.docx-2-Gene
Caption: Click here for additional data file
Genes (10): SKP2 GAPDH CDKN1B EZH2 MYC IRF4 CDKN2B CDKN1A IFIT3 CDKN2A

Column: bcj201727x1.docx-7-
Caption: Click here for additional data file
Genes (8): KRAS EZH2 CDKN2B CDKN1A NRAS NSD2 KDM6A ARID1A

Column: bcj201727x1.docx-8-Gene_Symbol
Caption: Click here for additional data file
Genes (110): FAM171B GPRIN3 CYFIP2 BEND7 WLS PLK2 GSE1 TBC1D9 LRRN1 MCC ANKRD29 GUCY1A2 FRMD4B TMCC3 ITPR1 COL4A4 DMXL2 TRAF3IP3 RGS7 ZNF341 REEP1 COBLL1 ASB2 POPDC3 ASS1 IL16 MKX RRAGD REPS2 PRKD2 NARF CR2 CAV1 NCAM1 DUSP6 MTMR10 CPE DOCK4 HLA-DQA1 SOX4 LBH LRP12 LGMN TDO2 ZNF101 PDE10A SQSTM1 C3orf80 CPT1A NQO1 SNTB1 SRXN1 CACNA2D1 ANOS1 CD81 STEAP1 NAV1 CCR1 DCC RAB31 ETV1 CCL5 GUCY1B1 LGALS3 CAV2 CASP1 YES1 MITF ASXL3 JAZF1 STRIP2 PRR15 RND3 PRDM5 FGF2 NBPF3 SNTB2 ATF5 HDAC9 CDKN2B ATP2A3 SKP2 SIK1 BCAT1 HSDL1 DEPTOR PRR16 DERL3 MET BMP2K DSEL FRAS1 PPP1R9A ISG20 BLVRA KITLG ERICH3 OSBPL1A NFKBIZ PTPRG HDGFL3 MARCKS SLPI MX1 AQP3 PTGER4 NPL PLXDC2 BTN3A2 ROR1

Column: bcj201727x1.docx-9-Gene_Symbol
Caption: Click here for additional data file
Genes (75): HLA-DMB PIK3R3 SEPTIN10 PHLDA1 TEX9 DUSP4 RAB38 PTPRO SH3KBP1 MT-ND6 IL21R PTGER4 CPEB3 TDO2 FAR2 RHEBL1 LIX1 CD55 PON1 DRC8 C1orf53 RAPGEF4 UBALD2 IRF4 HBD HLA-DPB1 CLEC7A ARHGAP9 CEMIP2 HLA-DRA ETV1 BCL2L11 PRDM5 MTURN APOBEC3B TNFRSF17 CHRNA1 LGMN SEC16B PDZRN4 HLA-DPA1 SLC28A3 CCN4 CCL4 MED30 ENC1 CHI3L1 FRMD4A LTB CCDC110 AMPD1 ITGB8 HLA-DQB1 SLC7A11 ETNPPL ITPR2 RNF217 IFIT5 MAN1C1 GREB1 MAFF C3AR1 CALD1 FN1 PGM5 IFIT3 RND3 TSC22D1 ITGA8 RFX3 ST3GAL6 STS HIVEP2 IRAG2 NIBAN1
